Paper: PMC4303129
Source: Rummagene, which extracts columns of genes from supplementary tables. Genes are given as human symbols even where the study used another organism, and not in the table's order.

Column: 13058_2014_450_MOESM13_ESM.xlsx-Sheet1-Table_S10_TCGA_Correlations_between_GoldenGate-matched_450K_Illumina_probe_methylation_and_gene_expression
Caption: RSEM gene-normalized expression values with methylation β values for 450K CpG probes (Additional file **13**)  Additional file 13: Table S10.: The Cancer Genome Atlas (TCGA) correlations between GoldenGate-matched 450 K Illumina probe methylation and gene expression. (XLSX 15 KB)
Genes (16): CCND2 CDH17 DAB2IP EYA4 FGF2 HDAC9 HOXA11 JAK3 KIT OSM POMC PYCARD SERPINA5 SOX17 TAL1 TFF1
